Paper: PMC9710039
Source: Rummagene, which extracts columns of genes from supplementary tables. Genes are given as human symbols even where the study used another organism, and not in the table's order.

Column: 12935_2022_2789_MOESM6_ESM.xlsx-B-ALL_vs_T-ALL-ensembl_gene_id
Caption: 12 lncRNAs that have never been associated with childhood ALL previously for further validations, **6**  Additional file 6: Dataset S6. Complete differential analysis of lncRNAs in B-ALL VS T-ALL
Genes (1946): TIMP3 SLC35B2 LAT IKBKE STXBP5 TANC2 ETFB TPX2 SNX2 GFRA1 IER5L TXNL4A UGCG MYO10 CNOT6 S100P HSPBP1 ZNF280B LGMN DAB2 TESPA1 CTIF ZSCAN2 VWA2 EPHB3 NFATC4 PTGER3 PTPN22 IL32 RNASEH2B FBXL3 CMTM8 SLC4A8 GPR65 ANXA11 TASL THEM6 FSTL1 GBP2 SNAI1 CCNL1 S100A4 GYG2 GOLIM4 TSLIG3A CD1A DUSP6 SNX10 PPP4C JAK2 RNF187 FKBP1B GGT5 ETS1 WASHC4 UBE2E2 SLC9D1 CEP70 RAB33A GORASP1 FLNB SNRPA SREK1 HEXB RAPGEF1 KCTD12 PGD SLIRP TSPAN2 RNF141 PHF10 CD3D LCMT1 PLCG1 EIF2AK3 CAMK4 ANXA2 TMEM121B RBBP4 AKIRIN2 BTN2A2 ANKRD10 ZKSCAN7 SMARCAD1 TTC7A RASSF3 UBL7 REM2 REXO4 HSPA1L CXADR CLIC1 CRIP2 CPM RIPK2 CACFD1 HLA-DMA NEXN USP25 CORO2B CAMKK1 LILRA1 IRF8 AUTS2 ADCY9 TIPRL AIP SYVN1 SERPINI2 TSC22D4 AP2A2 PNMA3 NCOA6 ZBTB42 DLGAP3 INSR FAM177B SPTBN2 MANBA SQLE COQ2 ATL1 TCF4 INO80E TRH RAB3GAP1 PGPEP1 SRGN GBP4 SLC27A3 CERS6 ANKRD31 CELF5 HLA-DMB HIF1AN LRRC61 KCTD1 BRD9 SELPLG IFNGR2 AKT2 DHRS13 LYST LCP2 LILRB2 MRPL48 ADCY6 TMEM67 RAB9A SERPINB9 THAP8 FLT3 CD82 ECM1 BCL2L1 KCNA5 C19orf25 SLC29A2 ICOSLG CRISP3 CLGN UHRF1 ALS2 TPGS2 TMEM98 IRGM GRAMD2B C21orf58 TMEM50A YPEL2 DHRS3 RAI14 CD72 TMED8 CSF3R ZNF655 ELOVL4 MATCAP1 STARD3NL ITPRIPL2 ANGPTL6 CCDC57 RASGRP1 RAB9B ADGRF1 MPHOSPH9 LCOR CREB3L3 RPL23 UBA1 ZBED3 HNRNPLL DNASE1 GREM1 FAM43A RAG2 CREBRF POC1A CSRP2 MPRIP EEIG1 UNC93B1 MAGED2 SLC25A26 SEC31B RGL1 PIK3R3 ITSN2 FBL GADD45A ZNF318 CHIT1 SOAT2 ITGAL MACROD2 ELP6 ARHGAP45 NDUFAF2 CGAS GFOD2 RHOB RAD23A POLM MDM2 PHACTR1 HMHB1 SLC2A6 CHTF8 CD22 RAB34 STOML1 MT1F ARHGAP31 PREX1 RORC FUCA1 PDE4D FDXR TMEM250 UEVLD GPN3 FADD ITPR1 NLRP1 TMCO4 ALDH3B1 POU2AF1 IFIT2 CD302 B3GNT5 TMBIM1 RECK NSDHL SMAGP MRPL27 SH2B3 SLA SSH3 NPRL2 OASL TPM2 WASF2 MRC1 ARFGAP1 QSOX1 DCTN1 ZNF853 B4GALT1 ERMN HERPUD2 ARHGEF17 KIF21B EEF1AKMT1 WASF1 BROX TMIGD2 ASAP1 CD69 PRMT7 ASF1A KMO OGFRL1 SNPH LAT2 MCU SPRED1 ZNF627 CLPP PDE2A MVB12B BCL11B MCM5 LSS FBXO7 ZFP36L2 SCN8A CD58 SSBP3 GALK2 SLC27A5 PSMA1 ARHGAP24 ASCL2 IDH2 NHERF2 ACSL1 S1PR3 STK11IP FAM171A1 PPP2R5D CALCOCO2 ABHD11 MEA1 NOP9 CPEB4 PXDC1 CD320 TMEM160 FAM89B NRP1 TMT1A MRPS18A ZEB2 SLC25A45 LRRC32 STMN1 STX7 UBL4A POLR3B SYT1 USP6NL PLAG1 SNX29 BAALC DSTN RFX8 OSBPL5 FZD2 ZNF668 RAMP1 S100A13 TFEB PRAF2 ZFPM1 BTN3A2 DHX30 NAXE MLXIP FGD2 NECAP2 PIP5K1B TRAF3IP2 NCR3 NUCB2 ID2 DUSP23 TMIE MTMR2 SLBP STARD13 AAMDC KLF4 BBLN HSBP1L1 PRDM15 H2AC25 ETS2 HOXB4 ARMC6 ELOC CD19 NBAS ATM HPGDS EGR1 MORN3 IRAG1 GDF11 PHF11 ZNF219 PSKH1 TMEM59 TNFRSF13C LDLR NUDT11 MED22 ALS2CL KLHL2 GTF2E1 NEIL1 CTSW SLC7A7 SORBS3 MYEF2 APCDD1 GSAP MFHAS1 TUSC1 OGN PRAG1 DIPK1C TMEM100 TMEM238 TMEM186 LAMB2 ZFAND3 NUP50 QSOX2 WBP4 SESN3 TMEM242 GPSM1 EIF1B ZCCHC7 TAPT1 JDP2 ZNF608 ALOX5 SLC2A4RG SIDT1 TMEM26 ADAM19 FNDC5 SHQ1 TIAM2 EMID1 EBF1 ZNF385D AKAP17A ERV3-1 NPC1 DOK2 UACA S100A11 UBE2A CTNNA1 HLA-B DHCR7 APP CHPT1 TLX2 TBCD ARFIP1 STX3 PIM1 RAG1 ST8SIA1 ALDOC PPDPF ZSWIM6 ACAT2 MAN1B1 MRPL55 CDK9 OPA3 CAPN12 FGF9 EFNB2 ENDOG SARS2 GUSB SH2D4B TNFAIP8 ELOVL6 TWSG1 ITGA6 SCAF4 PROZ VAT1 TRIM22 GMPPB TOP1MT EIF3H IL3RA ZYX SEMA3F BICDL1 IRAG2 PRDM2 MRPL32 CDC42EP4 IMPACT CLCC1 TCF7 LY86 DYNLT1 JADE1 TRIM13 POLR3A SLC45A4 OTUD1 SEC61A2 CLIP3 ELOVL5 PCBP3 COLGALT1 GAS2L3 AGAP3 USP16 STX12 CALM1 ZNF443 AFF2 PCLO CHRAC1 MAP2K5 NR4A1 SLIT1 ABCB4 PRKCD PIK3IP1 PIK3CA GPR171 ELK4 GPR183 CCDC50 NCAPH2 ATG10 PAN3 CD28 HS6ST1 CD9 FXYD2 CD3E C1orf162 ASB1 ZCCHC14 CLDN5 MMP17 PEBP1 TRIM38 SCN9A SYT5 WDR25 C9orf72 IQSEC2 RBM3 BTK SH3KBP1 CANT1 RPS24 ATP8A1 PRTFDC1 TXNIP BEND6 IL2RG TSPAN15 TPO SLC35D2 LRRC4 RPL22L1 CIITA THBD TTYH2 CLN3 DLGAP2 VPREB3 CDK2 PRKX MS4A6A DYRK1B EP300 ITGA1 TMEM64 NSG1 TMEM220 SPECC1L BRCA1 AXIN2 PPP2R2C CD109 P4HA2 CAPG GLRX CITED2 CEBPA RCOR3 MAN1A1 EVPL GH1 ATP8A2 BCAS3 POLRMT DAGLB TLCD4 EOMES GRSF1 NDUFA1 GNAI1 VPS51 ABHD15 SNX18 HMGCR LY9 GLUL MARCHF3 HDDC2 SLC2A8 SEC24B CA1 SYNGR1 CSNK1G1 ST14 ITM2A SLC9A8 EEPD1 PITPNM2 IFT22 GALNT14 MKNK2 PTPN4 LAMC1 PEX5L PLP2 SLC25A43 SLC22A1 LMBRD1 KIF26A ABHD17B ADAM22 HYLS1 ADRB1 SIGLEC15 SNX22 PDE8B HLA-DQB1 DNAAF10 PMM1 GADD45G RHOU HBP1 RPL30 TLR7 ROR1 URAD PRKAR2A EVI5 ADD3 DLL1 SRPRA SPATA2L SPTA1 SARAF EPS8L2 SCHIP1 RBM17 HOXA13 F3 LDLRAD2 GLIPR1 ERP44 BCL6B RHOQ UQCRB ACTR1A BLNK DDX47 CD40 CD47 USP53 GIPC1 IMP3 CEP250 ARAP2 LILRB1 DTX4 IKZF2 PDLIM7 HSD11B1L LARGE1 ZNF827 LDOC1 GSKIP IL6R CDYL SOCS2 AGO2 TSPAN7 SUN1 KLHL27 GPC6 KCTD3 DDIT4L WFS1 STIP1 CUL1 ANAPC15 SERPINB8 GTPBP3 CDC25B ADA FGFR1 ERO1B DST SFXN2 MAPK7 FAM228B ARK2C CMPK1 PRRT1 CYTH3 SF3B3 PLD2 MMAB ADAM28 AATF PSMG2 HSD17B7 SH2D1A NREP HLTF GBE1 VPS8 GCSAM EIF5A2 DIRAS1 GRAP2 SHOC2 PXYLP1 GDF10 NR5A1 SPANXB1 SPRY2 GAB1 SNAP23 CD177 RUNX1 AGFG1 RPL11 MARCHF9 DPP10 TBC1D14 SAMD8 KLHL36 PDK1 ZKSCAN5 GTF2IRD1 PDE4B RAB40C HIPK3 SYTL1 PSMB3 MOB1A SLC38A1 EPHB6 IGFBP4 PHLPP1 RAB13 NFKB1 NOS1AP GPD1L GTF2A2 PAX5 AHCY CAB39 CASP9 FARP2 ARSD GPR132 MAP2K1 ZNF444 NANOS3 PLEKHA8 HRH2 RASL10A NICN1 VSIG10 HS3ST3B1 PF4 ZNF296 FOLR2 TNPO2 DMAC1 IGFBP2 RTL10 KIAA1549 ATPAF2 KIF16B UBASH3A TGIF1 CRIM1 IZUMO4 ARL4C DENND4C RRM2B PSD3 GFI1B USP44 SEMA4F TEDC1 SNAPC2 EMP2 EIF4A2 OFD1 EPM2AIP1 PIK3CG UBE2D2 GATA1 GPM6B SAC3D1 PPFIBP1 FOXO1 TOB1 RASSF10 TMEM243 PLS1 WDFY1 TMEM39A NOVA1 RCBTB2 EXOSC9 CBR3 LAPTM5 TRABD AGPAT4 SELENOW TOP3A NLRX1 SCARB1 CRMP1 ACSS2 CUTA TMEM236 GNAZ RNF150 RAB39B PTH1R PALS2 APEH MYBPC2 DNAH14 TADA3 EDEM1 ANKRD52 PLD4 FHIP2B NRTN COCH TBXA2R SLC2A5 NR4A2 ZNF286A NT5M CCDC180 TRAK1 RHBDD1 CD247 SPTB GTF3C5 NEK6 RFC3 SPSB1 REEP3 RIPOR1 NAALADL2 INO80 VCF1 CD79A P2RX4 NIBAN3 CTSS NRIP1 ABCB8 CECR2 SERPINH1 KLF6 PACSIN3 NAT14 LPXN PRX ENDOV NSUN7 FSCN1 DEPP1 CLOCK PYCARD APOBEC3D RTL5 TNFRSF10D FCGBP LRRC20 CRTAP GIGYF1 FAM241A GPX1 KMT5C TSPOAP1 ATP1B3 SNTB1 PHLDA3 TTC21A CAPN11 SLC12A2 STAU2 ANK1 SLC12A3 BCAR3 BMP4 PTPRC SETD7 EIF4H PIGM TGFBR2 MORN4 SFMBT2 PLCL1 MAST1 HLA-DRB1 NPC2 ARSG NFE2 RHOF NUDT16 ITGA3 GSK3A ABLIM1 FNBP1L SDR42E1 METTL6 PGM2L1 TUBA4A FGD3 PCNX2 TET1 NDRG4 TNFSF14 WDFY4 ADGRD1 PRKAR1B EFNB1 PPP2R5C CPED1 TMED3 ABHD17C CYP4F2 SLC66A1 SLC35E3 NFATC2 FBXW7 DSE LOC124902694 FAM114A1 CABLES2 NCF4 GNG7 DENND5A TMEM151B CFAP251 NPY TLR1 LUC7L CAVIN1 CD180 TBX21 CTSA MAP3K5 SELENOT TFDP2 PTCD3 ISG20 BRPF1 FOXB1 STK32B S100A1 THUMPD2 AP1B1 HCCS MLEC CAPRIN2 LUZP1 ARVCF UTP6 LY96 NXN KCNK3 PNRC1 CCDC167 DDOST SMG9 HVCN1 UBA3 RAP1A EIF2S3 SRGAP2 DEFA4 CKB ARFRP1 TLR6 LATS2 TLR10 LACC1 NTMT1 M6PR CD7 PBDC1 PTGES2 RIMS2 LMNA RASAL3 POMGNT2 ELMO2 ATF6B HDAC4 HBEGF SAMD13 KANK2 IL13RA1 TRAF2 JMJD4 TAF13 FCHO2 IPCEF1 HLA-F DYNLL2 ZNF526 ANKRD24 NBR1 SLC37A1 CLEC2B RANBP6 TNIK NDST3 RADIL CETP IRAK3 RAPGEF3 CHRNA9 DUSP26 CYB5R2 MAML2 TNFSF4 SH3RF3 IL2RA BST2 NDUFB1 KIF22 LILRA4 POLR2E KCTD11 IFIT3 THYN1 NCF2 CCDC71L CARD19 SOX6 CDK14 SETD4 RAB31 IRF7 RINT1 CHRNA5 MFSD2B ELFN2 PTPN7 SRGAP2C KCNC4 PTPRO GCNT4 ANO9 HES4 SLPI SLC35A2 HBG1 IDI1 SPINT1 MYO1G ELK3 RIPOR3 SMAP2 RIC1 HPS4 CR2 AHDC1 PLVAP SGF29 FAT1 MAP2K3 GLS KIF26B REEP5 ZNF821 RITA1 TIPARP PAQR8 ZNF408 COBL SNX9 CCDC15 PPARA SLC4A4 TRAPPC11 H2BC8 RHOA SPSB3 XBP1 UPF2 DDX11 USP20 CD6 ALDH1A1 ASRGL1 NOTCH3 FAM222B FDPS KIFC3 ARHGEF40 IL18 HCK MALT1 PRPF8 ZC3H12C CCL5 KCNK5 CYBB ZNF792 NUBP2 SLC16A3 ZNF814 SSH2 KRT72 SHISAL1 RIMS3 RPL4 CALHM6 DRG1 PLCG2 ALDH3A2 CCDC14 SHROOM3 PTK2 STK38 DENND1C TMEM62 RIOK3 NPR1 SLC25A5 BMF HLA-A GNA12 ASL TIAM1 SLC26A11 CCDC92 EPAS1 DNAJB6 RRP9 KLF3 CYTIP MCM7 CCR9 RASD1 GORAB MYOM1 KIF13A RECQL5 DNAJB4 SIX6 B4GALNT4 NDUFS6 PUS3 PINLYP ZNF521 STAP1 HECA RHOH ALG9 CIDEB LILRA2 WAS OSBPL3 SCPEP1 RBM38 HRK MIS18BP1 SPHK2 TUBB4A SELENOF TOX KHNYN AKR1C1 DTX3 C5orf15 VMP1 MGAT1 LYPLA1 TAF1D H6PD HM13 LZTS2 NKX3-2 FRMD4B TLR2 INO80C USP28 MAGT1 RAB11B CHPF ZC3H12D FAM110A DSCC1 STIM2 SND1 SEMA6A GRB10 REL GCSAML CHST15 OAT RHAG MYRIP C19orf44 SELENOP TULP4 PES1 MEF2C PTPN12 CIRSR EMP3 CALD1 NTNG2 GPR18 RTL6 ACSF3 WNT9A OXER1 DRAM1 EGFL7 MEN1 MMP9 CYGB CHST10 KAZALD1 MAN1C1 GNB1L CHI3L2 COL18A1 ZDHHC14 CD74 SAMD4A LPGAT1 SLC5A3 KDM6A TBC1D31 NUBP1 CCNB1IP1 ZNF417 HLA-DPB1 FAM91A1 RBMS3 TOP2B TFPT COL6A1 SAMHD1 PDLIM5 TOR4A MAP1LC3B ALKAL2 CYFIP1 NAV1 SACK1G RPL27 RPL38 SYTL2 BAK1 NOL7 EXOG C11orf24 MEF2A PPAN F13A1 S100A2 MUC20 ENTPD6 SALL2 ENSA DDO TMCC2 MED16 MPEG1 TAGLN RPL39 IFNLR1 SON MSRA IFI27 RING1 SPIB TP53I13 GPRIN1 CREG2 CD2 S100A6 FHL1 MVK GNG4 HLA-C CIB1 ATP2A3 ATOSA SLC5A2 BMP2 TMEM140 FCGR3B CCNF PTGR1 CTBP2 SEPTIN6 ZHX2 CTXN1 C1orf54 RALB FAM167B ATP5F1C TENM1 PGLYRP2 PSD GMFG ENG ATAD3A RAB11FIP3 CRY2 HENMT1 SLC2A14 PPM1L B2M SMIM14 SCAI FAM107B SLU7 HSD17B8 CDS2 PPM1J MAL HLA-DOA CD244 PLAAT5 RGS16 SERPINF1 EFHD2 ICAM2 TMC8 CPT1A ZNRF1 JARID2 GALNT6 NHERF1 C1QTNF6 TRPS1 HIP1 HAPLN3 UTP14C PRDM16 PTPRE KSR1 P2RY1 EIF4A1 CTSB COL27A1 TRAPPC6A ENO2 LILRB4 DDHD1 AP2S1 GDI2 PTGS1 FMN1 WWC3 DGKA CDC42BPB SPARC HKDC1 APBB1 SELENON HDHD5 PMF1 LTBR DNAAF3 SAYSD1 APOC1 ARPC3 RORA SH2D4A CD79B HPGD NBPF20 PCNX4 ZNF141 TJAP1 B3GALNT1 MIGA2 KRT73 PFKFB3 COQ4 TAP2 TBC1D9 ATP23 SPTLC2 CD3G TAL1 GADD45B ACE KLHL22 FMNL2 SBK1 RIN2 AK5 TXNDC11 PPP2R5A SH2D2A DIP2C JAM3 BANK1 MYCN TRAT1 DENND2D FASN TAP1 ECE1 RIMKLB URM1 NR3C1 GALNT3 SLC7A1 TUBB CUX1 RTKN2 CSF2RB CREBBP POU2F2 TSPAN13 ONECUT2 CD86 FIBP EMILIN1 KLHL17 BAZ2A SPNS3 MRPS22 LRP6 FDFT1 H1-0 ELL2 RHOBTB2 PPP1R3G SYK CMTM7 LRRC38 CERS5 MYBPC3 EEFSEC PCBP4 PIK3AP1 TBCCD1 BIN2 GNB2 P2RY14 IGFBP6 SPI1 PTDSS2 TMEM106A CHD7 PPM1F EPHA7 PRDX5 NTAN1 RAB11FIP4 ACOT9 LCN6 ABHD4 CASKIN2 CORO6 WDR49 VPS18 PCYT1B CCDC71 ZNF519 NT5E BEX1 ASIC1 WDFY3 ATP6V1H L3MBTL4 OSTM1 CNOT11 N4BP3 EVI2A MGST3 ARHGEF12 LSR MLLT11 PCGF5 ZDHHC4 CLEC14A TRIB2 HLX FERMT2 ENTPD1 HLA-DOB IFNGR1 SGK1 RAB32 CLEC4E SYT2 IL6ST MS4A1 HSDL1 HAAO ZBTB38 ARHGAP39 HGF PNMA6A DAP TLCD3B SAT2 RNF121 LRRK1 TMEM126A LIMS2 TSPAN9 CMTM4 TULP3 ST8SIA5 CD53 SAV1 PMAIP1 PLAAT4 SHANK3 THEMIS2 KIF17 MYLIP MAP9 SLC2A1 HLA-DRA PDLIM1 PCTP WDR6 GGA2 RAB17 BRD3 ESYT1 DPM2 RAP1GAP RACK1 PFKM HSPG2 ATP10D NLK POU6F1 AACS DOK3 AP3S2 MED15 ACVR2B SLC40A1 GAB2 U2AF1L4 IGF2BP3 GSN TRIO PGGHG INAFM1 ANO10 ADPRHL1 SESN1 VANGL1 CEP85L TMEM156 CSTF1 MSH2 EIF3F GRK6 WDR54 ST6GALNAC6 LRP12 BORCS7 ESAM ZBTB7B SEPTIN1 HK1 NRXN3 MIOX NDUFA13 MCOLN2 ATP6V0A2 NEGR1 IRF4 HOMER2 HAP1 CLDND1 SLC41A1 PAG1 SPRYD7 SURF4 TSPAN33 CNDP2 ZNF329 ADM MIEF1 PSMB8 FFAR1 ERVFRD-1 LIPT1 EXTL2 ADAM17 SIVA1 SCML2 CLTC MYO7B PARP15 SLC45A3 RHPN1 ENOSF1 CASP1 CLCN4 LOXHD1 HLA-DPA1 RNF168 PSMD12 KRT2 CNN2 IL17RC TSPAN14 MYO5C SUN2 NSUN5 SIT1 CD163L1 SAT1 PLCB3 GYPB TNNT3 ZNF502 HMGCS1 STAG3 HLA-DQA1 DRAXIN SPINK2 DTNBP1 TPST1 CACNB1 LRRC8C EPHB4 UXS1 ATG14 THAP7 ATCAY CAST ERI3 TNS1 SMIM3 EHMT2 PCF11 KLHL24 LTK AFDN ZAP70 YBX3 ACP2 ITGB3BP CITED4 CDC42 GNAQ TWF2 C19orf53 ADAM9 PRSS2 PLEKHG1 ALDH1A2 BEX2 AASS EXOC6B EFR3A GYPA ALDH7A1 MON1A NAP1L4 TRABD2A ANGPT1 TSPAN5 KLF9 FADS1 PSD4 LOC102723996 TMX4 FADS3 RORB CPNE2 UPF3B PDIA6 IL15RA PRKCQ CHCHD10 JPT1 LOC124906010 TNFRSF11A A2M CLN8 AGAP2 IRX2 OLFML2A LCK CXorf38 ST6GALNAC1 EIF4G3 MLYCD FAM174C RPL31 METTL1 SPON2 RRN3 CYRIA EIF2AK4 SCUBE1 FSD1 AFF4 SIRT2 CD44 CD5 DENND3 ST3GAL6 SOWAHD PAFAH1B3 JUP SWAP70 SLFN5 ABR CD24 ABI1 CABLES1 SLC6A20 SCN1B CTCF KLHL5 SKAP1 ATP2B1 FAM171A2 TTC39B PHETA1 ZFTA ZNF473 DIPK1B NCOR2 CDT1 SEC62 PRR5 ATP2C1 S1PR2 PKIA PRKAR2B RAB37 SGSH FBLIM1 SDC2 ZNF445 ZNG1E SIPA1L2 DCTN2 CLIP4 CEMIP2 TIMM10B ADRB2 RASGRP2 CAD S100A16 IPMK ARAP3 TSTD1 TCL1A DHCR24 FADS2 CXCR3 NDRG1 CHCHD7 EIF3E C19orf47 NLRC3 KIAA0040 RNF149 PVRIG ZNF703 PDP1 LRRC28 SIAH2 SCARF1 BMP3 SCARB2 MIA2 KRT1 RPIA STARD9 TSHR SOX7 SYNRG RBM47 KLKB1 ARHGAP25 PMFBP1 RAB20 HSPB1 ITSN1 CCN3 TEX9 GNA11 PEG10 GMPR POP5 SIGIRR TSC22D3 SLA2 EDC3 TMEM8B VPREB1 CD36 SCD KLC2 UBOX5 ZNF48 EGLN1 NEIL3 RCBTB1 PLXNB2 CD1C TRIM72 DBI LCN8 RANGAP1 ZNF84 RCAN1 TCIRG1 MAFG BCKDHA MED30 CSTPP1 SYTL3 FAM227A TMED6 PPP2CB TOLLIP LARGE2 PXK TRIM46 CYTL1 QKI EFCC1 RPL19 FPGS NUAK2 CDKN1A MTSS1 NDUFAF8 SMPD3 KLHDC4 EHD4 GXYLT2 LY6G5B FIZ1 PLEKHG5 ARPC5L FAAP100 EHD3 COMMD6 PLEKHM2 TUBA8 MSMO1 TBC1D1 AQP1 UBE2J1 LCN2 CELSR1 PCSK4 GNG11 SREBF2 RAB3IP TCTN1 IFT122 FZD8 IRS2 TERF2 POLR2D CDHR1 GOLGA6L9 TPD52 LPAR5 HLA-DRB5 ABTB3 RMND5B RNASET2 STAT5B SULT1A3 IRX1 JMJD1C YJU2B IL17RE FAM3C ABI2 CD84 CHCHD6 TNFRSF4 ACSL4 LSM14A KLF2 N4BP1 UCKL1 FCRL2 RHBDF2 TMEM237 MYB LIMD1 PWWP3A PHF21B NOG EIF2B1 EVL CREB5 IFNAR2 SMC6 ADAP2 MARCKS KCNK12 PPP3CA SAMD12 HMCES SWI5 ACADM PLD6 GMFB INPP4A ZFP36L1 SDK2 CCR1 SLC25A23 CYFIP2 TEP1 ID3 TSEN54 INSIG1 CCN2 MFGE8 ZBED4 ST7 PSMC5 ITM2B NECTIN3 CDH23 ATXN7 ATP5PO

Column: 12935_2022_2789_MOESM6_ESM.xlsx-B-ALL_vs_T-ALL-external_gene_name_x
Caption: 12 lncRNAs that have never been associated with childhood ALL previously for further validations, **6**  Additional file 6: Dataset S6. Complete differential analysis of lncRNAs in B-ALL VS T-ALL
Genes (1940): NR5A1 CD7 USP16 TAF1D TMEM238 TRAF2 SDC2 TWSG1 TASL CYTH3 COQ2 RITA1 ADAM19 RHBDD1 ST6GALNAC6 ARHGAP31 C19orf47 DAGLB SNX22 CD244 ZNF141 ZNF608 USP53 LRRC4 STAG3 SOCS2 SLC35B2 GREM1 ID2 PTGR1 JMJD4 SELENOP PRKAR1B CCDC57 SRGAP2C F3 UBE2J1 JMJD1C RCAN1 SHISAL1 PHF21B ACP2 TP53I13 SLC9D1 UBOX5 MAN1C1 HMGCR NAP1L4 TIPRL CNOT6 IFNGR1 RAG2 NDUFS6 C19orf44 METTL1 TTYH2 FBXW7 AP2A2 C5orf15 RPL27 ATP6V0A2 LILRA2 CBR3 SLC2A4RG ABTB3 GFOD2 RHOBTB2 MEA1 VWA2 SPSB1 RHOB RAB37 CCDC15 DENND4C SCUBE1 ATG10 IL13RA1 ENG GORASP1 RAB17 RAI14 RIC1 PDE8B TFPT GORAB CD69 WASF1 EEFSEC IRAK3 GPX1 CACFD1 CHTF8 TOP3A RAB11FIP3 PTPRE WBP4 ENDOV SEMA6A EGR1 RAB33A SLC45A3 PMM1 SLC41A1 GDF10 TXNL4A OTUD1 NSG1 TRAK1 PPP4C TPO FNBP1L ALDOC KCTD12 BCKDHA FMN1 ISG20 CDHR1 MAPK7 ZBTB42 NFATC4 RIMS2 RBBP4 AGAP2 EFR3A TMEM64 TMCC2 CAMK4 TRAT1 RPL23 ST3GAL6 PPDPF NIBAN3 ITGA6 TRPS1 RTKN2 PTPRO CHD7 DEFA4 FGD3 JDP2 EIF3F MANBA ELMO2 CD2 SERPINB9 JARID2 ZNG1E SEPTIN1 CYRIA SH2D1A ZNF385D SEC62 ATM PVRIG RPL11 IFNAR2 HSD17B7 PRRT1 HLA-DRA PLCG2 MIEF1 CEP250 AHCY ITGB3BP TMEM8B AKAP17A DHCR7 NTMT1 RASAL3 ZNF821 NTNG2 POC1A RBM38 GOLGA6L9 TBCCD1 ENOSF1 DNAJB6 TNPO2 CALM1 TSPAN7 LAMC1 ECE1 CD1C KANK2 WAS ARHGAP24 HLA-DOA SPI1 UACA ADGRF1 ABCB4 FAT1 STAU2 CCR9 WASF2 THAP7 GLS HLA-DMA TMEM236 SREBF2 HIP1 FMNL2 CLTC SPTA1 ADRB1 ST7 GMFG DIRAS1 LMNA CIRSR POLR3B HLX ZAP70 RALB SH2D4A GYPA SIVA1 SLC12A3 THBD MYOM1 INPP4A CAPN11 CACNB1 GAB1 KCNK3 CIITA NEXN INSIG1 COL27A1 DENND5A PLAG1 BBLN CD53 SMIM3 TWF2 RECK SYVN1 HAPLN3 SEC61A2 ACOT9 SLU7 TEP1 YPEL2 SLC7A1 CAPRIN2 RTL5 AXIN2 PXDC1 HOXA13 SLC5A2 TBC1D9 ATP1B3 LRRC32 SON C11orf24 CPED1 MYCN CNOT11 GPM6B NFATC2 ACAT2 FARP2 IRAG2 ASAP1 ACVR2B TMEM243 ZCCHC7 URM1 FAM43A BAK1 FIBP CD79B SMG9 SRPRA KHNYN CYFIP2 POLRMT RHBDF2 EEPD1 HBP1 AGFG1 LCN2 TRABD HAAO TMEM242 TMT1A LILRA1 ZYX KLHDC4 DYNLT1 TSPAN9 EIF4A1 TMIGD2 MAGED2 CSF3R SMPD3 ACSL4 FBXL3 VPREB3 GNG4 CUL1 SAMHD1 EIF2S3 TUBB4A SMIM14 TRH HSPBP1 CDK14 C1orf54 PLAAT4 MT-ND1 NUP50 DOK3 SURF4 RASSF10 COQ4 PRKAR2B SDR42E1 IRF8 BLNK MIOX ROR1 HLA-C SNAI1 MT1F TMEM106A TAGLN CTNNA1 ALG9 CTSB SIX6 B2M EPHB6 LGMN NHERF1 ZNF814 SHOC2 LCMT1 REXO4 KLHL24 MLYCD KRT72 STXBP5 MARCHF9 TMEM39A ITSN2 SHANK3 STARD13 SIPA1L2 LILRA4 HENMT1 TSPAN33 TRAF3IP2 VAT1 PMF1 HS3ST3B1 NXN GRB10 CAST ATL1 NDRG4 WNT9A FBLIM1 TTC7A XBP1 CARD19 TMEM140 CHPT1 KLHL5 MSRA NREP STX7 PTCD3 CITED2 CAD KIF21B CLEC4E LDOC1 CD72 MATCAP1 UXS1 SYTL3 SPINT1 ABI1 SSH2 TMEM98 UBA3 TBX21 IFT122 ERMN NR3C1 USP28 A2M NRIP1 HYLS1 EIF2AK3 TMEM237 ATG14 IGF2BP3 PEBP1 GNA11 HRK RPL39 ERP44 MPRIP PEX5L IER5L SLC16A3 CHPF DNASE1 KMT5C ENTPD6 CORO2B PAX5 HDHD5 LATS2 SYK TCL1A PPP3CA COCH LIPT1 ZHX2 GNA12 NDST3 ZNF521 MED15 ASIC1 CHRNA9 TAP1 MAN1B1 DTX3 U2AF1L4 PLCG1 IRX2 CDC42 MED22 PDE2A NDUFAF2 MARCHF3 LSM14A CYFIP1 ZBTB38 SLFN5 MAP9 ARHGAP25 USP6NL ARHGAP45 TRAPPC11 RRP9 ARPC5L ALS2 RNASET2 NR4A1 LIMS2 AKIRIN2 ZNF286A ANO9 DTX4 ALDH3B1 S1PR3 MAGT1 CYB5R2 SELPLG CANT1 MAP2K1 PSMC5 CMTM7 ANAPC15 VPREB1 MT-ND2 SARAF MSMO1 UGCG SPHK2 SLA LPXN RECQL5 PDE4D COMMD6 FUCA1 ITGAL PTGER3 ZSWIM6 LILRB2 HCK DDX47 CALD1 EVI5 RHPN1 CD40 EFNB1 ELL2 DCTN2 ARL4C CCNB1IP1 EEIG1 NECTIN3 AFF4 KCNC4 AUTS2 SSH3 GNAZ SLA2 MT-ND4L TSPAN14 TOLLIP URAD OGN CMTM8 SLC45A4 ENSA ZBTB7B NUCB2 FAM114A1 INO80 NFE2 CPNE2 CD320 EXOG TBCD PDLIM5 FSTL1 TNFRSF11A LCN6 IL3RA EFNB2 LY96 MRPS22 TBC1D31 CAMKK1 TSEN54 POU2F2 RORA MON1A PLXNB2 CDK9 PTH1R P2RY1 GPR18 MORN3 OSBPL3 TMED3 EIF4A2 IL17RC PIGM GPR132 SH2D4B SHQ1 SGK1 AASS RHOF NDUFB1 PLEKHM2 LRRC20 THYN1 NPC2 FAM227A SPIB NEGR1 BMP3 SMARCAD1 OSBPL5 PAFAH1B3 BICDL1 SCN8A OAT TMEM26 ATP5F1C PRKAR2A AFF2 IRAG1 LDLR IFIT2 IL2RA TSPAN2 NAXE F13A1 TMEM50A GRAP2 TMCO4 SLC2A14 FRMD4B SMC6 CMTM4 ARHGEF12 NCAPH2 RNF187 NECAP2 GYG2 CD58 IPCEF1 ADPRHL1 PLVAP ANXA11 MT-ND4 EMP2 RAB34 TSPAN5 SAMD4A SNX10 GALNT3 DIPK1B PSMA1 ECM1 CSNK1G1 CD19 FCRL2 ELOC EMP3 BIN2 MPHOSPH9 SWAP70 ADCY6 MT-ATP6 CITED4 TPM2 RPS24 GBP4 PHF11 ADGRD1 ASB1 CRY2 FADS2 GPD1L STAT5B EIF2B1 RUNX1 TSC22D3 SAMD13 ZC3H12C ICAM2 CASP9 RIPOR1 CTSS HBEGF POU6F1 CALHM6 SCAI SLC7A7 TMEM151B CYTL1 THEM6 MCU OPA3 NEIL3 PTPN12 TPGS2 OSTM1 PCNX2 PPP2CB SERPINB8 MSH2 LRRC28 MVB12B PKIA NUBP1 CD24 ACADM CAPG RAB9B LILRB4 PITPNM2 SNAPC2 MFSD2B MLLT11 RMND5B SELENON TBC1D14 WDFY4 SGSH SREK1 PPM1F REEP3 ETS1 CPM QSOX1 PRKX NAALADL2 S100A6 RAB32 SEC31B PIK3AP1 TMEM186 MEF2C KIF26A LUC7L DHRS13 SLC26A11 SLBP SERPINH1 IGFBP4 PHACTR1 BROX RFLNA ATOSA LPGAT1 AFDN DRAXIN TMEM59 CORO6 RHOU AQP1 ZFPM1 SOX7 GTPBP3 ZNF519 ZKSCAN5 IRF4 RBM47 TSTD1 THAP8 HIF1AN B3GNT5 FAM174C CAVIN1 PFKFB3 SETD7 AP1B1 LARGE1 EVI2A MCM7 SAT1 NLRP1 CCDC71L NOP9 SYT1 PGD USP44 NOG IMP3 MAFG SELENOF PPP2R5C FOXO1 CCDC71 NCR3 HOXB4 GFI1B ITGA3 ARFIP1 COL6A1 DRG1 EFCC1 TNS1 NANOS3 NTAN1 UPF3B PTGS1 RAB39B GADD45A CCDC180 ABHD17C ENTPD1 HVCN1 TLR1 CECR2 TSPAN15 PTDSS2 PLD4 CIB1 IL6ST PYCARD ALDH1A2 FAM91A1 LYST GRAMD2B DNAJB4 C1QTNF6 PTPN4 PLS1 SCHIP1 DLGAP3 QSOX2 CHST10 SEC24B GOLIM4 ZFP36L1 AAMDC YJU2B POMGNT2 LRRC61 EGLN1 MAP2K3 FBL NPRL2 NOTCH3 CGAS ARAP3 ATP5PO PRX BEX1 LAMB2 CD82 TIPARP IMPACT TMED6 LMBRD1 BMP4 VPS8 PUS3 ARHGAP39 ZNF827 DYNLL2 SWI5 SPANXB1 SEPTIN6 PDK1 MOB1A OXER1 STARD9 SNAP23 EEF1AKMT1 TPD52 DEPP1 HLA-DRB5 CAPN12 SPNS3 DIPK1C TUBA8 ARK2C LDLRAD2 AATF IL6R SPARC KCNK5 AGAP3 GPC6 FAM222B RPL19 TAL1 RADIL PPP2R5D KIF17 ST8SIA5 WDR49 GDI2 TNIK KRT1 GIPC1 DBI SELENOT GSKIP LSS STK32B CD36 CDH23 CD44 SIAH2 CEP85L STOML1 TIMP3 SYTL1 EXTL2 PRDM2 ACE CTSW GTF2IRD1 NPR1 ARSG SYNGR1 CREG2 SQLE GSN MLXIP ANKRD24 CRIP2 ABR ZNF443 CRTAP SF3B3 CD84 SPTB SLC40A1 MYBPC3 TCF4 RTL6 KIFC3 DSTN KCNA5 RPL22L1 ZNF280B SAV1 BMP2 ABHD11 TFDP2 GIGYF1 LACC1 TNNT3 SLC2A1 UEVLD KLHL36 FGFR1 TUBA4A GSK3A RCOR3 CCDC167 NOL7 RING1 TRABD2A FDPS SARS2 HAP1 SELENOW KCTD1 CD5 FZD2 MORN4 PCGF5 THUMPD2 UBE2E2 SLIRP ATP2A3 MAL LSR PRKCD TMEM67 PPP1R3G ITM2A GAS2L3 ABI2 SLC9A8 RPL30 GMFB ARSD TCF7 GMPR CLGN PRTFDC1 TRIM22 GDF11 OFD1 ABCB8 JADE1 KCTD3 SCARB1 FFAR1 HLA-A POLM ATP2B1 ASL CLDND1 TRIB2 PRAF2 DUSP6 SAC3D1 PCNX4 TENM1 INO80E VANGL1 GMPPB RNF149 SIRT2 SEMA4F ALDH7A1 ADA PDLIM7 HKDC1 MGAT1 JAM3 TMEM62 ATP8A2 PRAG1 NUAK2 CD3D FSCN1 NSUN7 DSE ERVFRD-1 SFXN2 BCAS3 BCAR3 FAM107B IZUMO4 USP25 DPP10 KCNK12 ABHD15 DAP RHOQ RAB9A TSPAN13 RAB11FIP4 WASHC4 UBL7 LCOR RAB13 KIF26B FLT3 MRPL55 MPEG1 TRIM13 SBK1 HCCS BCL2L1 GPSM1 ITPR1 PSMB8 TBC1D1 REEP5 SORBS3 EPHB4 RHOA MRPS18A NDRG1 MALT1 INSR FLNB MRPL27 ASF1A ZNF219 SALL2 PIK3CA YBX3 HMCES RHAG PIK3IP1 TNFSF4 SLC66A1 UHRF1 CDKN1A TSHR IL15RA METTL6 CREB5 PAQR8 NRTN HGF MYLIP GNG7 LAT ALOX5 SLC25A45 S100A16 CEMIP2 FGD2 TIAM2 HPGDS PTGES2 CD109 NPY APEH PAG1 EHD4 EIF2AK4 RCBTB2 BORCS7 TMC8 ELK4 LPAR5 HOMER2 PDIA6 MGST3 GNAQ PDLIM1 UBE2D2 SLC35E3 EMILIN1 RIN2 CTCF NR4A2 MAML2 IDI1 SHROOM3 DRAM1 SDK2 SLC38A1 TRIM72 CREBBP CABLES2 MAP2K5 TANC2 EBF1 RORB RNF121 FGF9 KIF13A DIP2C SMAP2 TLR7 FHIP2B CDC25B TJAP1 BTN2A2 RAP1GAP CDYL CERS6 SIGLEC15 TXNIP CUX1 RASGRP2 PGGHG JAK2 APOC1 CASKIN2 SRGN GNG11 PDP1 ZNF502 RPL4 BMF CHCHD10 FAM171A1 POU2AF1 SLC25A43 SMAGP SNPH CD163L1 CYP4F2 CD180 CLIP3 DYRK1B RTL10 WDR25 LARGE2 ACSL1 OGFRL1 CLIP4 CTBP2 SLC22A1 SLC4A4 B4GALT1 FADS3 RAG1 CETP PLD2 ATP10D BRD9 DTNBP1 MFHAS1 ZNF792 LRRC38 HSPG2 MDM2 FAM241A GTF2E1 DNAAF3 WWC3 PSD4 TPX2 SLC37A1 MAP3K5 AK5 PPFIBP1 PES1 NPC1 MYO5C HSD11B1L CD79A STIP1 MEN1 EIF5A2 ABHD4 H2AC25 IRF7 LY86 HMGCS1 PRMT7 HM13 ZNF417 TMEM121B ARHGEF17 CDC42EP4 FBXO7 BAALC ARPC3 TSLIG3A GNB2 DSCC1 EP300 CLPP ATAD3A FCGBP CHN2 TOB1 ESYT1 CTIF PNMA6A ATCAY ATP8A1 PPARA RNASEH2B RGS16 ZC3H12D SH3KBP1 ADAP2 RPIA ICOSLG CLEC14A ERI3 ARAP2 EIF4G3 TCTN1 WDFY1 DNAH14 ITSN1 ZNF853 TOR4A ELP6 RIOK3 SOD2 SPRED1 SLC5A3 OLFML2A MS4A6A LCK ALKAL2 PSMG2 SOAT2 L3MBTL4 ELK3 ERV3-1 REM2 BCL11B ITGA1 SESN1 HES4 GPR65 CTXN1 HLA-DQB1 MT-ND6 CXCR3 CEBPA ALDH1A1 ADD3 RIPK2 NICN1 ZNF526 LCN8 ANGPT1 SPSB3 RBM3 PROZ DGKA CCL5 ELOVL5 BCL6B SOX6 SAT2 GALK2 LRRK1 N4BP1 KLHL22 ETS2 MMP17 MYRIP KLF3 VMP1 CSTPP1 C9orf72 FAAP100 THEMIS2 NKX3-2 RAP1A BAZ2A FNDC5 WFS1 ZDHHC4 SLC2A5 C1orf162 ITM2B FKBP1B SH3RF3 PNMA3 STARD3NL GAB2 ONECUT2 SPINK2 STAP1 KDM6A IL2RG MYO1G DOK2 CXorf38 RNF168 VCF1 PLD6 GH1 GFRA1 TNFRSF13C NT5M TOP1MT MRPL48 RBM17 CERS5 CLN8 FDXR TNFSF14 PSMD12 M6PR SERPINF1 CSTF1 RANGAP1 GCSAML NLK NOS1AP AKT2 IFT22 EHD3 ADRB2 MKNK2 NCF4 DENND1C PIM1 RFC3 RPL31 GGA2 ST8SIA1 EPM2AIP1 EIF3H TRIM38 ACSF3 ZNF703 NCOA6 PACSIN3 NAT14 UNC93B1 S1PR2 TFEB ZNF627 RAD23A HK1 CHST15 SIGIRR UTP14C FAM167B MCM5 MLEC CSRP2 ZDHHC14 ABHD17B HLTF CCR1 EVL MYO10 DCTN1 IRGM DENND3 KIF16B TCIRG1 SLPI CD6 P2RX4 HIPK3 ALS2CL PRDM16 ASCL2 HSPB1 ERO1B MT-CO2 SEMA3F ARHGEF40 PARP15 SH2B3 CHRAC1 DUSP26 EDEM1 APOBEC3D CCNL1 KLF2 CR2 RIMKLB SYT2 TEDC1 ADCY9 SUN1 PGPEP1 CUTA SAMD8 ZNF329 SUN2 APBB1 GYPB GPR171 JUP PGM2L1 CLN3 CRMP1 SULT1A3 RAB3IP SNRPA CD3E PHLDA3 PTK2 NFKB1 SPRYD7 SACK1G RIPOR3 KLHL23 P2RY14 WDFY3 ANK1 GGT5 HDDC2 ORAI1 GCSAM MT-ND3 ASRGL1 SFMBT2 ALDH3A2 ZNF84 AP3S2 MYEF2 TMEM156 MMAB ZNRF1 ATP2C1 SSBP3 GATA1 CD28 STIM2 ZBED3 STMN1 HDAC4 SCN9A KIAA1549 NDUFA13 CLEC2B IFIT3 MCOLN2 VSIG10 ZFTA SCML2 CD302 GADD45B ADAM9 IFI27 POLR3A UBE2A FOXB1 PTPRC PPM1J RRN3 C21orf58 CA1 STX3 MYBPC2 SNX9 HECA SKAP1 SPTBN2 PLCB3 TTC21A SLC4A8 PSKH1 TULP4 LILRB1 TSC22D4 TUSC1 CLOCK IL32 ADM ARMC6 HBG1 FIZ1 KLF6 ACSS2 RPL38 HLA-DRB1 DHRS3 MIGA2 APP IRX1 PREX1 PCLO UCKL1 RGL1 PRKCQ PCBP4 TIMM10B MFGE8 BANK1 SLC27A5 COL18A1 STK38 BRPF1 SH2D2A ADAM28 EXOC6B ZNF318 DNAAF10 SLIT1 IQSEC2 DMAC1 DLL1 SPTLC2 WDR6 PCSK4 RAB40C TIAM1 LRRC8C CNDP2 CSF2RB CMPK1 PBDC1 LOXHD1 KIF22 RFX8 PEG10 AACS CRIM1 CD247 B4GALNT4 TADA3 PHF10 ARVCF LY9 PIK3R3 ANO10 SGF29 ANKRD52 TGFBR2 MVK CYTIP PSD FAM228B S100A11 PAN3 TLR2 CCDC14 GLRX TNFAIP8 FHL1 ST14 ATP6V1H KLF9 DDO LCP2 RAMP1 CLDN5 AHDC1 CD1A STK11IP TLR6 NEK6 RORC SERPINI2 SNX18 HEXB FSD1 CASP1 SLC6A20 S100A13 LZTS2 AP2S1 PRDM15 TMED8 RAB11B LTBR PTPN22 MRC1 RAB31 TAF13 CHCHD7 ELFN2 ENDOG NOVA1 CFAP251 PGLYRP2 EPHA7 RAB20 RANBP6 UTP6 IGFBP2 EPAS1 UBL4A HPS4 NUDT16 PCF11 MS4A1 TEX9 ESAM PDE4B RNF150 HLA-DQA1 ITPRIPL2 KLF4 PLAAT5 CDS2 DDIT4L TGIF1 TAP2 ZBED4 KAZALD1 ZEB2 BEND6 CDT1 ZKSCAN7 NBAS ELOVL4 WDR54 CD9 SCN1B MARCKS HRH2 SESN3 KLHL27 DHCR24 SLC25A26 TESPA1 LOC102723996 TMEM160 GBP2 SYT5 HS6ST1 TMBIM1 RACK1 TTC39B SIT1 GRSF1 STX12 SLC27A3 NDUFA1 HSDL1 CD3G TMEM250 FAM177B ANGPTL6 TRAPPC6A CD22 NRP1 PXK PLEKHG5 CCDC50 DST MIA2 RAPGEF3 RBMS3 UQCRB PMAIP1 ACTR1A MAP1LC3B RASGRP1 SCARB2 KIAA0040 RHOH C19orf25 CD74 CALCOCO2 BRCA1 ZFP36L2 ANKRD10 CHI3L2 EIF3E TLCD4 NLRX1 SCD PMFBP1 NBPF20 TMEM126A EXOSC9 SLC35D2 PRSS2 FDFT1 HMHB1 CHRNA5 NSDHL NEIL1 TET1 AKR1C1 EGFL7 POLR2D GNAI1 POP5 PCBP3 KMO FADS1 IFNGR2 ZNF655 ZNF473 SPECC1L ZCCHC14 DLGAP2 TLR10 MIS18BP1 CDK2 RASSF3 CHIT1 ENO2 NUBP2 RASD1 RAPGEF1 P4HA2 PPP2R5A MMP9 TPST1 HSPA1L NT5E KLC2 KLKB1 MEF2A GXYLT2 GNB1L GBE1 NCF2 EVPL CEP70 IKZF2 TSPOAP1 TULP3 SLC25A5 JPT1 EIF1B LRP12 TRIO ZFAND3 SPRY2 TOP2B KLHL17 POLR2E ADAM17 PLEKHA8 KSR1 CTSA MT-CYB IFNLR1 TMIE SLC25A23 LAPTM5 PSD3 RCBTB1 CKB TLX2 RINT1 H1-0 NAV1 CREBRF ZNF444 NUDT11 DDOST MAN1A1 ZSCAN2 EPS8L2 PINLYP DDHD1 LRP6 EIF4H SYTL2 ZNF668 NDUFAF8 SLC12A2 CYBB CABLES1 H6PD IKBKE S100A4 GALNT6 FZD8 CD177 CD86 UBA1 CYGB BTK NBR1 MACROD2 FERMT2 LYPLA1 PXYLP1 HERPUD2 TERF2 SLC2A8 ID3 SCARF1 FOLR2 IPMK PIP5K1B KLHL2 UPF2 ELOVL6 SNX29 PLEKHG1 FASN PCYT1B TMEM220 CPEB4 CCNF CXADR TOX GALNT14 HPGD LAT2 ARFRP1 INO80C UBASH3A BTN3A2 SCPEP1 CPT1A RIMS3 PLCL1 PPP2R2C EPHB3 IRS2 INAFM1 TRIM46 IDH2 N4BP3 CLCC1 PF4 FPGS MTMR2 MED30 CD47 ATPAF2 REL CLCN4 AGPAT4 TLCD3B MRPL32 FCGR3B FXYD2 DDX11 KRT73 CELSR1 SCAF4 NSUN5 PRPF8 PTPN7 DPM2 CIDEB TMX4 ZNF48 RASL10A ADAM22 CCDC92 NCOR2 LUZP1 GPR183 EOMES SNTB1 RNF141 ARFGAP1 C19orf53 QKI APCDD1 ATP23 IGFBP6 CNN2 GLUL GTF2A2 CELF5 GLIPR1 ABLIM1 ETFB GRK6 LIMD1 HSBP1L1 PPAN COBL SOWAHD MTSS1 S100A1 ZNF445 TAPT1 CHCHD6 LTK FAM110A S100P SETD4 AIP NRXN3 TNFRSF10D SPON2 FAM171A2 S100A2 GCNT4 DUSP23 IL18 PRR5 GUSB MAST1 EMID1 PRDX5 NHERF2 PHETA1 SLC2A6 RAB3GAP1 BRD3 USP20 ZNF408 CRISP3 COLGALT1 SND1 ATXN7 FAM3C TBXA2R SNX2 SPATA2L CREB3L3 FADD SAMD12 EDC3 SAYSD1 CDC42BPB HNRNPLL PCTP TNFRSF4 DENND2D PPM1L SLC35A2 CAB39 MYB FCHO2 DHX30 GPN3 B3GALNT1 VPS18 KCTD11 MED16 PHLPP1 EHMT2 ANKRD31 RRM2B GPRIN1 EFHD2 NLRC3 GADD45G VPS51 CCN2 ST6GALNAC1 TXNDC11 GTF3C5 SRGAP2 KRT2 SIDT1 BST2 IL17RE PLP2 BEX2 PFKM ZNF296 OASL MUC20 GSAP ANXA2 MYO7B SLC29A2 FAM89B PIK3CG TMEM100 PNRC1 DAB2
